Source: Rummagene, which extracts columns of genes from supplementary tables. Genes are given as human symbols even where the study used another organism, and not in the table's order.

Genes (18): MASP1, HAS2, CCDC80, SOD1, APOE, NES, COX6B1, MYL4, TXNDC17, TSC22D1, GHITM, ATP5MC3, PRDX6, RHOBTB3, MYL6, TMEM14B, MGST3, HAPLN1
Column: elife-86206-supp5.xlsx-Mid_CM_Enriched-Mid_Genes
Caption: enhancers (denoted as sgTBX5enh) that reach the late-CM state (p=1.7e-3, Z-test) (Figure 4H–I and **Supplementary file 5**)  Focus screen mid-CM and late-CM defining genes

Genes (73): TPM1, MT-ND1, NDUFS6, VCAN, MYL4, CRYAB, COL18A1, MT-ND5, MDH1, PDLIM5, ATP1B1, RPL5, EIF1B, ATP2A2, NEBL, HSPB7, MYOM1, PPP1R14C, TTN, MYBPC3, GYG1, ZFP36L1, MYOZ2, SLC8A1, NAV1, MT-ND2, SVIL, EEF2, MT-CO1, TNNI1, SYNPO2L, CSRP3, ADPRHL1, RTN4, TRDN, NPPA, QKI, CKM, TNNT2, NPPB, ACTN2, RYR2, USP28, MT-ND3, PPP1R12B, MT-CYB, ANKRD1, MT-CO3, MT-ND4, PLN, TRIM55, ACTC1, EMP2, MT-CO2, TNNC1, NREP, EMC10, FHL2, POPDC2, LDB3, ISOC1, MYL7, MYL3, MT-ATP6, TNNI3, TCAP, NKX2-5, FBN2, SRP14, CORIN, SMPX, SORBS2, MYH6
Column: elife-86206-supp5.xlsx-Late_CM_Enriched-Late_Genes
Caption: enhancers (denoted as sgTBX5enh) that reach the late-CM state (p=1.7e-3, Z-test) (Figure 4H–I and **Supplementary file 5**)  Focus screen mid-CM and late-CM defining genes

Genes (100): RPS7, NR2F2, HMGA1, RPS28, ID3, RPL22, RPS8, RPS19, HMGN2, RPL5, RPS27A, RPL13A, RPS14, ID2, CRABP1, HMGB1, RPS3A, RPL18A, RPL29, H2AZ1, NAP1L1, RPL36, TUBB, RPL6, RPS18, RPS29, MARCKS, HNRNPA1, EEF1A1, RPL37, RPS21, RPL35A, RPL21, RPS24, ATP5MC2, RPL26, RPS6, RPL19, RPS27, RPL34, RPS23, RPS25, RPS3, ACTG1, RPL23, RPS4X, NUCKS1, IGFBP2, RPL10A, RPL10, CENPV, RPL32, RPL18, RPLP1, VIM, MAP1B, SET, RPL31, RPL39, RPL23A, TUBB2B, SFRP2, RPL7A, RPS15A, RPS2, WLS, PTMA, DPYSL2, MARCKSL1, RPS11, NACA, RPSA, SOX2, NASP, RPL14, RPL11, RPLP0, RPS16, RPS12, RPS9, RPL41, RPS15, RPS5, RPS20, RPS13, RPL13, RPLP2, RPL37A, FZD3, RPL3, METRN, RPL30, NR2F1, PTN, PRTG, TTYH1, TUBA1B, TUBA1A, DEK, RACK1
Column: elife-86206-supp3.xlsx-Initial_All-Neuronal_genes; elife-86206-supp3.xlsx-Initial_CM-Late_CM_genes
Caption: to identify seven distinct cell populations across all three germ layers (Figure 1E and **Supplementary file 3**)  Top 100 Louvain cluster defining genes for each dataset

Genes (96): CSRP3, VCAN, LDB3, SORBS2, TRIM55, CYCS, ACTC1, DGKI, HACD1, ATP5MC3, PLN, ATP1A1, TNNC1, NKX2-5, UNC45B, CRIP2, MDH1, SLC25A4, ENO3, PDK1, TNNI1, MYL9, MT-CO3, MT-ATP6, FBN2, MYL4, TNNT2, MYL6, COX6A1, MT-ND3, CAP2, TSC22D1, MYH6, ATP5MC1, TRDN, MT-CO1, ATP5PF, COX7C, SMPX, SVIL, MYL7, ATP5ME, ATP5F1D, RHOBTB3, TTN, ANKRD1, MYOM1, COXFA4, MYOCD, SRP14, TNNI3, TPM1, CHCHD10, UGP2, PFKP, CRYAB, MAP3K20, FILIP1, ATP2A2, MT-ND5, MYL3, NEBL, MGST3, COX7B, PPP1R12B, SLC8A1, PALLD, LAPTM4B, CMYA5, ACTA2, NEXN, COX6B1, MT-ND4, SPTBN1, NES, CKM, NREP, HSPB1, MT-ND2, ACTN2, EMC10, COX5B, MYBPC3, TPM2, NDUFS6, NPPA, ATP5F1A, HSPB7, SYNPO2L, MT-ND1, MEF2C, COX6C, SELENOW, PDLIM5, ATP5F1B, COX5A
Column: elife-86206-supp3.xlsx-Initial_All-Cardiomyocte_genes; elife-86206-supp3.xlsx-Initial_CM-Mid_CM_genes
Caption: to identify seven distinct cell populations across all three germ layers (Figure 1E and **Supplementary file 3**)  Top 100 Louvain cluster defining genes for each dataset

Genes (96): CD99, VIM, RABAC1, COL6A2, TUBA1A, COL1A1, BASP1, CLIC1, SEC61B, CALU, EVA1B, IFITM3, FSCN1, TPM4, TMSB4X, CST3, HTRA1, MYL6, KDELR2, SERPINH1, TPM2, SH3BGRL3, TIMP1, ACTC1, OST4, MYL12B, EIF1, GSTP1, PPIB, LGALS1, ARPC2, RHOC, TPM1, CSRP2, CALD1, SERF2, SERPINE2, TXN, SPARC, CCDC80, NICOL1, HSPB1, COL1A2, POMP, MAGED2, S100A10, CD63, NQO1, BAMBI, ANXA2, RRBP1, MMP2, FTL, PRSS23, HAPLN1, CALR, PLS3, COL3A1, EMP3, ANXA1, ANXA5, SEC61G, MYL12A, CAP1, TAGLN, ACTG1, S100A13, CD81, CFL1, TAGLN2, ITM2C, COL4A1, FN1, ACTB, FBLN1, IGFBP7, PSMA7, ACTA2, TCEAL9, ITGAV, TMSB10, MYL9, ITGB1, ARPC3, PFN1, KRT8, TUBB6, PRDX1, B2M, APOE, COL4A2, ACTN1, KRT18, FTH1, S100A11, DSTN
Column: elife-86206-supp3.xlsx-Initial_All-Mesoderm_genes; elife-86206-supp3.xlsx-Initial_CM-Progenitor_genes
Caption: to identify seven distinct cell populations across all three germ layers (Figure 1E and **Supplementary file 3**)  Top 100 Louvain cluster defining genes for each dataset

Genes (99): LY6E, RPS15A, HMGA1, RPS27, RPL36, CLDN6, TMSB10, RPL8, CENPW, RPL37A, RPS27A, GPC3, RPL13A, EPCAM, HNRNPA1, RPL31, RPL23, RPS5, FREM2, RPS9, RPS23, RPS2, RPL27A, ACTG1, RPL10, RPLP0, DSP, RPS4X, RPS16, PKDCC, RPL12, RPL37, SPINT2, RPL34, RPL22, HAPLN1, ACTB, RPL29, RPL21, RPS12, RPL7, HMGN1, ANXA3, RPL35, RPL32, RPL10A, RPL14, RPS21, RPS8, RPS10, RPSA, RPL11, LIN28A, PHGDH, S100A11, STMN1, RPL13, LRATD2, RPL26, MGST1, RPS18, KRT18, RPS3A, RPS14, SLC2A3, RPL7A, IGFBP5, RPS7, NPM1, KRT19, RPL15, SOX4, RPL30, CTSV, RPL9, RPS19, RPL41, CPE, COL2A1, PERP, RPL35A, STOM, RPS6, DMKN, WFDC2, HMGB1, RPS25, EEF1A1, RPL18A, RPLP2, RPL18, RACK1, PTMA, RPLP1, RPL28, RPS3, RPS28, RPS29, KRT8
Column: elife-86206-supp3.xlsx-Initial_All-Epithelial_genes; elife-86206-supp3.xlsx-Initial_CM-Early_CM_genes
Caption: to identify seven distinct cell populations across all three germ layers (Figure 1E and **Supplementary file 3**)  Top 100 Louvain cluster defining genes for each dataset

Genes (98): RPL37A, RPL19, ZFHX4, TPBG, RACK1, RPS28, RPS15A, RPL26, RPS7, LHX2, HMGA1, RPL11, BST2, CRABP1, ID1, RPS19, RPS10, RPS27, DLK1, RPL15, PABPC1, RPL7A, RPS20, CRABP2, PTN, RPS3, NR6A1, RPL36, RPL27A, RPS15, RPL39, RPL9, RPL4, RPL14, RPL5, CNTNAP2, RPL41, SOX2, GPC3, RPS3A, RPS13, RPL18, RPL22, EEF1A1, RPL12, RPS8, MAF, RPS23, RPS5, RPL3, SFRP2, RPL23, RPL8, RPS18, RPL34, RPL21, RPL13, RPS25, RPL32, NACA, SPRY1, RPS9, RPL31, RPS27A, RPLP0, RPLP1, RPS6, RPS4X, TLE4, HNRNPA1, RPL6, RPL10, SEMA6A, RPSA, EEF2, CDH6, GREM1, RPS2, RPS11, EEF1B2, RPL13A, RPL7, LIN28A, RPS21, RPS12, RPL29, RPS29, ZIC2, RPL35A, RPS14, RPS16, RPL10A, RPL24, SIX3, RPL37, RPL18A, NPM1, RPL30
Column: elife-86206-supp3.xlsx-Initial_All-Neuronal-2_genes
Caption: to identify seven distinct cell populations across all three germ layers (Figure 1E and **Supplementary file 3**)  Top 100 Louvain cluster defining genes for each dataset

Genes (86): CDK6, PXDN, CAVIN1, CLTC, LPP, HAPLN1, RRBP1, HSPG2, MT-CYB, SLIT3, MYH10, PCDH7, MT-ND4, ACTN4, COL6A1, MT-ND3, TNC, MT-CO1, S100A11, PLVAP, MACF1, COL1A1, HSPB1, COL5A1, MMP2, ACTN1, DOK4, FLNC, EDN1, COL5A2, ITGA5, MT-ND6, KDR, COL6A2, MICAL2, TGFB1, SERPINH1, IGFBP7, CALD1, VCP, LIFR, MT-CO3, APOE, COL4A1, MT-ND1, HSP90B1, NRP2, LAMB1, FSTL1, COL1A2, SYNPO, COL4A2, MYH9, MT-ND2, VIM, RAMP2, COL3A1, SERPINE2, SPTBN1, SMAD6, FLNA, CGNL1, CCDC80, FBN1, FSCN1, ADGRG6, HTRA1, FLT1, EGFL7, COL18A1, ITGAV, VCAN, ACTA2, ECE1, MT-ND5, TFPI, GRN, FN1, IGFBP4, GNG11, MT-CO2, ITGB1, FBLN1, RUNX1T1, MT-ATP6, SPARC
Column: elife-86206-supp3.xlsx-Initial_All-Cardiac_Fibroblast_genes
Caption: to identify seven distinct cell populations across all three germ layers (Figure 1E and **Supplementary file 3**)  Top 100 Louvain cluster defining genes for each dataset

Genes (99): KDELR2, GAMT, SEC61G, S100A14, BTG2, PPIB, OCIAD2, SAT1, CD24, AK4, PCBD1, MYL12A, PRR13, FLRT3, TTR, CLDN6, SERPINA1, SPINT2, APOB, FGB, C12orf75, LGALS2, SQSTM1, GPC3, RBP4, DMKN, PLK2, APOC1, PRDX4, MPC2, HHEX, CTSB, LY6E, APOA2, ATOX1, BEX1, FTH1, ACTB, KRT19, CDKN1C, FAM107B, CLU, TUBA1C, LGALS3, ODC1, APOE, SPINT1, CD63, ENPP1, S100A11, S100A10, CLIC1, F10, DLK1, PTP4A1, IL32, GSTO1, APOA1, ACTG1, ANXA2, GSTP1, GSTA2, S100A16, VTN, CKB, FGA, RHOC, APOM, SPINK1, CLDN7, FN1, APOC3, AHSG, TMSB10, VCAN, SPATS2L, MYL12B, FLRT2, ANXA5, EIF1, CST3, MGST2, S100A13, CGN, TXNDC17, EPCAM, SOX4, ACAA1, PRDX1, CAMK2N1, KLF6, FTL, SEC61B, AFP, FOXA2, ORM1, NQO1, TXN, IGFBP3
Column: elife-86206-supp3.xlsx-Initial_All-Endoderm_genes
Caption: to identify seven distinct cell populations across all three germ layers (Figure 1E and **Supplementary file 3**)  Top 100 Louvain cluster defining genes for each dataset

Genes (97): RPS11, NR2F2, NACA, PABPC1, RPL37, RPS15A, RPS15, RPS2, MAP1B, RPS23, RPL27, RPL7A, SFRP1, METRN, FAU, RPS5, C12orf57, RPL19, SOX11, RPS14, RPS12, TTYH1, RPS6, RPL6, RACK1, RPS27A, UBA52, RPL10, RPLP0, CRABP2, RPL39, PRTG, RPL35A, RPS21, RPL10A, RPS8, BTF3, RPL22, RPL38, TUBA1B, NPM1, RPL14, HMGA1, ATP5MC2, RPLP1, RPL34, RPL26, RPSA, ARL4C, CRABP1, PTMA, RPS3, LMO4, HNRNPA1, RPL4, RPL15, RPL3, SFRP2, RPL37A, RPL36, RPL27A, RPL13A, RPL8, RPL23, RPS16, RPL28, RPS4X, RPS24, RPL24, RPL32, RPL41, RPL12, RPS20, EEF1A1, RPL35, RPS7, VIM, SOX2, PTN, TMSB15A, RPL30, RPL18, RPL11, RPL5, RPL18A, RPL29, RPS9, RPS19, H2AZ1, NAP1L1, LDHB, RPL31, RPS25, RPS13, RPLP2, RPL13, RPS18
Column: elife-86206-supp3.xlsx-Focused_All-Neuronal_genes
Caption: to identify seven distinct cell populations across all three germ layers (Figure 1E and **Supplementary file 3**)  Top 100 Louvain cluster defining genes for each dataset

Genes (100): MDK, ADGRG6, FN1, TRIM24, CREB3L2, SRSF5, ID2, HHEX, HSP90B1, PCDH17, DSP, PEBP1, FAM107B, FOXP1, CNKSR2, KRT19, NPY, ONECUT1, FGB, TBX3, PRDX4, PDIA6, MAL2, IGFBP3, CKB, SPATS2L, AFP, FLRT3, MAP4K4, HSPA5, BCHE, JADE1, PRDX1, UTRN, SPINT2, PTP4A1, KRT8, JPT1, PCBD1, VTN, TTC3, PLK2, APOA1, ODC1, BASP1, ANXA2, TLE5, TXN, CST3, MT-CO2, PROX1, WFDC2, GPC3, CLDN7, CD99, BAMBI, FLRT2, SPTSSB, APOA2, ROBO2, GSTO1, HABP2, TTR, APOE, S100A10, FGA, ID1, CLDN6, NQO1, EPCAM, AMBP, APELA, ALDH1A1, CMTM8, TMSB10, FTH1, GAMT, CD24, LY6E, FOXA2, FZD4, ATP2B1, SOX4, COL4A6, CCND1, GSTP1, CALR, NUDT4, TMEM141, FBLN1, ATOX1, PPIB, ACTB, FTL, SERPINA1, KDELR2, TXNRD1, CYB5A, NFE2L2, TPM3
Column: elife-86206-supp3.xlsx-Focused_All-Endoderm_genes
Caption: to identify seven distinct cell populations across all three germ layers (Figure 1E and **Supplementary file 3**)  Top 100 Louvain cluster defining genes for each dataset

Genes (93): COX6B1, MT-CO2, ATP5F1B, SELENOW, MYL7, COXFA4, MYL3, APOE, CCDC80, PFKP, CMYA5, KCTD12, MYOCD, MYL4, PLN, SORBS2, SLC8A1, DYNLT1, KRT18, FHL2, TRIM55, S100A10, ACTC1, CKM, PPP1R12B, MT-ND5, HACD1, MYL6, ENO3, MT-CYB, PCDH7, NPPA, PDK1, FILIP1, MASP1, CRYAB, MT-CO1, MT-ATP6, TRDN, MT-ND4, ATP5PF, COX5B, SLC25A4, PDLIM5, FBN2, ATP2A2, MT-ND1, CAP2, ACTN2, MDH1, NEXN, LAPTM4B, PALLD, TTN, RHOBTB3, NKX2-5, COX7B, MYL9, SMPX, TSC22D1, SVIL, TMEM141, NEBL, MT-ND3, HSPB1, RGS5, TNNC1, DOK4, SPTBN1, NID2, MYH6, DGKI, MT-CO3, TNNT2, HSPB7, CHCHD10, KRT8, MGST3, CYCS, SRP14, ANKRD1, ACTA2, HAND1, VCAN, TPM1, HAS2, ATP5MC3, COX6C, PPIC, EMC10, TNNI1, COX5A, TMEM14B
Column: elife-86206-supp3.xlsx-Focused_All-Cardiomyoctes_genes
Caption: to identify seven distinct cell populations across all three germ layers (Figure 1E and **Supplementary file 3**)  Top 100 Louvain cluster defining genes for each dataset

Genes (100): CD24, SERPINH1, CDH5, TFPI2, TFPI, HAPLN1, MGST3, GPX1, MYL12B, ETS1, FLT1, ID1, JAK1, TCIM, VAMP5, MYL6, EGFL7, PRCP, ESAM, THY1, ADGRL4, CD63, CD34, SGK1, CLIC1, B2M, OST4, HLA-E, PLVAP, SAMSN1, GNAI2, RASGRP3, CCDC85B, OIT3, FSCN1, FCN3, LMO2, PDLIM1, EVA1B, ITM2B, MEF2C, SOX17, IFITM3, COL1A2, LIMCH1, SERPINE2, BST2, HSPB1, CALCRL, RAB13, RDX, TIMP1, S100A11, GSTO1, TM4SF18, VIM, GJA4, SNX3, ENG, IFI16, RGS5, TCEAL9, MSN, F2R, CALM1, S100A16, IGFBP4, AP1S2, SPTBN1, FKBP1A, KDR, EMCN, CMTM8, TMSB10, LPAR6, CFL1, PFN1, MYL12A, F2RL2, SOX18, CD81, SH3BGRL3, RPS27L, SERF2, NRP2, RAMP2, COL4A1, LDB2, GNG11, HSPG2, ECSCR, HOPX, TPT1, CRHBP, COL4A2, SOST, AP2S1, ARPC2, PCDH17, GUK1
Column: elife-86206-supp3.xlsx-Focused_All-Other_genes
Caption: to identify seven distinct cell populations across all three germ layers (Figure 1E and **Supplementary file 3**)  Top 100 Louvain cluster defining genes for each dataset

Genes (98): SLC25A5, TMEM14B, TMEM141, ATP5F1D, EGR1, MYL4, CD99, LAPTM4B, SELENOW, PIP4P2, CKM, MEF2C, COX6A1, DGKI, MYL3, HAPLN1, COX7B, PKIA, CYCS, CCDC80, ATP5MG, DUSP6, MGST3, TPI1, TPM1, SOD1, SMPX, ACTA2, ATP5PF, CD63, MYL7, RSPO3, ATP5F1E, ETV5, UQCRH, COX5B, COX5A, COX6B1, COX6C, LTBP1, GATM, ARHGAP42, CRHBP, RHOBTB3, NDUFA2, TSC22D1, NDUFA8, COX7C, MYOF, TNNI1, ENO1, EIF3K, APOBEC2, A2M, HACD1, COXFA4, ATP5MC1, MDH1, IL6ST, C11orf96, COX4I1, COX7A2, TAFA4, P3H2, PRDX2, SLC2A3, MYH6, TNNC1, PRDX6, BEX3, UQCR10, SLC25A4, GADD45A, PPIC, TNNT2, BTG1, NKX2-5, ATP5MC3, ATP5F1B, MRPL41, MYL6, APOE, OAZ1, BZW2, BMP2, ATP5F1C, MAP3K20, MASP1, SMS, NES, TRDN, HAS2, GAPDH, ITGA6, GLRX, TXNDC17, MDH2, ATP5PO
Column: elife-86206-supp3.xlsx-Focused_CM-Mid_CM_genes
Caption: to identify seven distinct cell populations across all three germ layers (Figure 1E and **Supplementary file 3**)  Top 100 Louvain cluster defining genes for each dataset

Genes (92): GYPC, RPS6, RPL32, TNNT2, MT-ND2, RPL23, FLNC, POPDC2, VCAM1, VCAN, SIPA1L2, ACTC1, NEBL, SLC8A1, SH3BGR, QKI, MYOM1, RYR2, MT-CYB, HSPB7, TNNC1, RPS14, EEF2, ATP2A2, MYOZ2, CSRP3, MT-ND1, MT-CO2, RPS18, FBN2, FHL2, RPS23, ISOC1, MYBPC3, CRIP2, MYL3, CLDN6, ADPRHL1, PLN, EZR, LAMA4, TCAP, ATP1A1, MB, SORBS2, NREP, RPL30, NPPB, RCAN2, ALCAM, RACK1, MT-CO3, EMC10, MT-ND3, PPP1R14C, MYH6, EMP2, RPS12, RPL41, LDB3, CORIN, TTN, NAV1, CRYAB, CAP2, RTN4, MYH7, ZFP36L1, RPS4X, NACA, MT-ATP6, SMPX, RPL5, FRMD4B, ACTN2, ERBB4, ANKRD1, ENTREP1, MT-ND4, RPS24, USP28, RPL37, MT-CO1, GYG1, COL18A1, CYB5A, EIF1B, ATP1B1, RPL13A, NPPA, SYNPO2L, NDUFS6
Column: elife-86206-supp3.xlsx-Focused_CM-Late_CM_genes
Caption: to identify seven distinct cell populations across all three germ layers (Figure 1E and **Supplementary file 3**)  Top 100 Louvain cluster defining genes for each dataset

Genes (97): GPC3, PRTG, CALM1, RPL37, SRSF3, H2AZ1, PTMA, KRT19, TMSB10, ENAH, NRP2, HMGB1, ISL1, CDK6, HMGN2, APOE, MARCKSL1, RPL35, PPP3CA, HNRNPA1, SH3BGRL3, FBLN1, HAPLN1, UCHL1, IGFBP7, RPL28, ACTG1, ID1, S100A11, SRSF9, RCN2, TPM4, GSTP1, RPS4X, TUBA1B, PRSS23, RHOA, RPLP1, KRT18, ANXA2, FN1, COL3A1, TMSB4X, NASP, RPS3, ID3, HMGN1, RPS5, ACTA2, HNRNPD, KDELR1, SPARC, SUMO2, TKT, KRT8, RPS7, CALD1, RPL11, CSRP2, HMGA2, TAGLN, CALR, SFPQ, HNRNPA2B1, AKAP12, RPLP2, IFITM3, ATP2B1, RPSA, COL1A2, RPL18, NUCKS1, BMP4, BASP1, RPS6, ACTB, PTN, STMN1, BEX3, RPS11, S100A10, FTL, MARCKS, VIM, CENPF, PPIA, TMBIM6, COL1A1, PFN2, H3-3B, PGRMC1, DYNLL1, MYH10, RPS19, CD24, UBA52, CALU
Column: elife-86206-supp3.xlsx-Focused_CM-Progenitor_genes
Caption: to identify seven distinct cell populations across all three germ layers (Figure 1E and **Supplementary file 3**)  Top 100 Louvain cluster defining genes for each dataset

Genes (97): PRDX4, APOC1, NIPSNAP1, RPS7, TBX3, ANXA2, TTC3, VTN, DLK1, RPL11, PCBD1, F10, CMTM8, GPC3, APOA1, SERPINA1, NQO1, WFDC2, CD99, AMOT, APOB, RPL29, FOXA2, ARSL, EPCAM, CKB, ODC1, SPATS2L, P4HB, FN1, RACK1, RPS3A, GSTA2, PPIB, TTR, GSTO1, PDIA6, PGRMC2, ALCAM, MAL2, HABP2, MUSTN1, LAMB1, APELA, CAMK2N1, SYTL5, CLDN3, DSP, APOE, ROBO2, CGN, PDIA3, HLA-C, CD24, LYPD6B, NPY, COL4A6, KRT19, RPLP0, FGD6, RPL9, SOX4, RPS3, TPM3, ADAMTS19, ATP2B1, HSP90B1, SPINT1, IGFBP3, CTSL, KDELR2, GLUL, LY6E, RAB25, RPS4X, TMEM141, HHEX, HLA-B, BASP1, ACTG1, FTL, APOA2, FTH1, TES, HPN, EPSTI1, FLRT3, CST3, ADGRG6, TMED9, BEX1, S100A16, NR2F2, CST1, RPS14, CLDN7, CLU
Column: elife-86206-supp3.xlsx-KO_All-Endoderm_genes; elife-86206-supp3.xlsx-KO_CM-Mid_CM_genes
Caption: to identify seven distinct cell populations across all three germ layers (Figure 1E and **Supplementary file 3**)  Top 100 Louvain cluster defining genes for each dataset

Genes (96): ACTC1, HAS2, MEF2A, MT-ND4, HSPB1, MYL4, LDB3, ENO3, COX6A1, ALPK2, HK1, COL1A1, ACTA2, SELENOW, MYL7, SLC25A4, SLC8A1, TPM2, SVIL, PDK1, UNC45B, FILIP1, EMC10, ETFB, NES, LTBP1, CRIP2, PPIC, CKM, ARHGAP42, KRT18, TRIM55, CNN1, CHCHD10, HRC, TTN, COX6B1, COX7B, NEXN, PPP1R12B, SMPX, MYH6, RBM24, SPTBN1, C11orf96, SORBS2, VIM, TPM1, ATP5F1E, SNTA1, RBM38, MYL6, VCAN, DGKI, HTRA1, DOK4, GNAS, TNNI1, CMYA5, KCTD12, PALM2AKAP2, HSPB7, KRT8, TMOD1, MAP3K20, HAND1, TNNC1, XIRP1, ACTN2, NEBL, SMYD1, ATP5MC3, MYL3, RHOBTB3, COL2A1, NID2, COX5B, PFKP, COX5A, PALLD, CCDC141, PKIA, LBH, UQCR10, ATP5F1D, PCDH7, ATP5PF, EEF1A2, MYOCD, MYL9, TSC22D1, TNNT2, NKX2-5, PKP2, CGNL1, MEF2C
Column: elife-86206-supp3.xlsx-KO_All-Cardiomyocte_genes; elife-86206-supp3.xlsx-KO_CM-Late_CM_genes
Caption: to identify seven distinct cell populations across all three germ layers (Figure 1E and **Supplementary file 3**)  Top 100 Louvain cluster defining genes for each dataset

Genes (99): PAICS, CKS1B, CCND2, RPL15, FGFR1, SOX2, PTN, SNRPD1, GLI3, UCHL1, RPS2, NASP, TMSB4X, RPL13A, AP1S2, RPL17, FGFBP3, TUBB, SOX11, RPL22, SINHCAF, SIX3, H2AZ1, NUCKS1, RPS16, LSM4, RPS23, NUDT1, RANBP1, TMSB15A, HMGN2, HMGA1, PCLAF, TLE4, HNRNPA1, RAN, RPL21, CSRP2, MEST, PTGES3, YBX1, TUBA1A, NPM1, FRZB, CRABP1, TUBA1B, MAP2, DPYSL3, XRCC5, PRKDC, HSP90AA1, ARL2, FAT1, DRAXIN, RPL18A, DNMT3B, SEMA6A, TTYH1, L1TD1, PARP1, PTPRZ1, RPLP1, RPS13, FJX1, CNN3, RPS9, USP44, RPS20, CENPF, RPSA, THY1, SFRP1, ZIC2, LIN28A, FEZ1, ENC1, ARL4C, DEK, PSIP1, RPS25, FZD3, ABRACL, RPS5, BST2, H3-3A, HELLS, BCAT1, ZFHX4, HMGB1, SFRP2, PTMA, CNTNAP2, SET, RPS6, DPPA4, C1orf21, HMGB2, NR6A1, RPS19
Column: elife-86206-supp3.xlsx-KO_All-Neuronal_genes; elife-86206-supp3.xlsx-KO_CM-Early_CM_genes
Caption: to identify seven distinct cell populations across all three germ layers (Figure 1E and **Supplementary file 3**)  Top 100 Louvain cluster defining genes for each dataset

Genes (98): RPS15, TMSB10, IGFBP3, RPS15A, RBM39, RPL34, RPL18A, RPL24, RPL28, RPS27, SOX4, RPS8, EEF1D, NUCLEOLIN, MT-ND1, HHEX, DBN1, RPL38, RPL37, HDLBP, PSMA7, HSP90B1, RPS18, RPL29, RPS11, MT-CO3, TBX3, RPS9, DLK1, PTMS, RPS28, MT-CYB, MT-ND5, ARGLU1, RPL30, ELOB, TTR, CST3, RPL36, SRRM1, RPL13, BEX1, YBX1, MT-CO2, MT-CO1, ILF3, ANP32B, APOA2, SERBP1, MT-ND4L, RPL6, MT-ND3, RPL36A, APOE, EEF2, RPL35A, RPL17, RPS24, COL4A6, NDUFA13, MT-ATP6, RPL14, COL4A5, DSP, PNISR, RPL19, MDK, FN1, CCNL2, RERE, SPATS2L, SMARCA4, RPL23A, SRRM2, CGN, RPL21, RTF1, RPL35, PFDN5, MT-ND4, RPL3, RPL13A, WFDC2, RPL12, RPL7A, RPL11, RABL6, RPL27A, NPY, TCF25, RPS12, PAXBP1, ANKRD11, PNN, NOP53, TTC3, MT-ND2, RPS19
Column: elife-86206-supp3.xlsx-KO_All-Mesoderm_genes
Caption: to identify seven distinct cell populations across all three germ layers (Figure 1E and **Supplementary file 3**)  Top 100 Louvain cluster defining genes for each dataset

Genes (99): F2R, LDB2, IFITM3, LIMCH1, COL4A1, RASGRP3, FLT1, GYPC, TFPI2, ENG, CD81, CDH5, CD34, ESAM, HSPG2, PDLIM1, AP2S1, RAB11A, HLA-E, MYL6, CCDC85B, F2RL2, CLIC1, MYL12B, ECSCR, WWTR1, TIMP1, WASF2, PIM3, RAMP2, GNAI2, NHERF2, CAVIN1, JAM3, THY1, HSPB1, GNG11, CALM1, RHOC, CFL1, KLF2, EMP3, ARPC1B, HAPLN1, TM4SF18, TFPI, FXYD5, RDX, COLEC12, CRHBP, ITM2B, SNX3, MYL12A, SOX7, SH3BGRL3, ELK3, CALCRL, RGS3, RRBP1, VIM, IER2, GUK1, GJA4, CD40, S100A11, TPT1, PLVAP, LMO2, ETS1, FSCN1, IFI16, MEF2C, JAK1, IFITM2, MARCKS, MSN, AFAP1L1, TCIM, KDR, LAPTM5, ICAM2, APLNR, PRCP, BST2, VAMP5, SPTBN1, EGFL7, PLXND1, TSPO, ABHD17A, HOPX, ARHGAP29, FCN3, PECAM1, TMSB10, EVA1B, ARPC2, IGFBP4, ITGB1
Column: elife-86206-supp3.xlsx-KO_All-Other_genes
Caption: to identify seven distinct cell populations across all three germ layers (Figure 1E and **Supplementary file 3**)  Top 100 Louvain cluster defining genes for each dataset

Genes (99): TXN, JPT1, FTL, AFP, CENPV, FGB, HABP2, SCD, SPTSSB, NR2F1, RPL37A, FTH1, RPL31, TMSB10, SPATS2L, MARCKSL1, AMBP, FOXA2, MAP4K4, IGFBP2, SERPINA1, FN1, RPL35, TTR, HHEX, FLRT2, TPM3, TPT1, UCHL1, CAMK2N1, APOC1, CKB, GPC3, SOX4, DLK1, ATP2B1, TMSB4X, APOA2, RPL6, MARCKS, FBLN1, RPL37, ALDH1A1, HMGB1, WFDC2, TRIM24, CLDN7, CD24, ACTB, PEBP1, RPS14, CST3, ANXA2, SET, APOE, ID1, VTN, RPL7A, S100A10, RPS3A, CLU, ODC1, TBX3, RPS11, KRT19, NPY, RPL34, HNRNPA1, PCDH17, BASP1, CCND1, FAM107B, ACTG1, TTC3, PROX1, EPCAM, NQO1, PTP4A1, RPL11, PPIB, APOA1, COL4A6, RPL39, RPLP0, RPS6, GSTP1, MDK, IGFBP3, RPL29, ROBO2, TES, PTMA, APELA, FLRT3, ONECUT1, HMGN1, APOB, RPS3, RPL13
Column: elife-86206-supp3.xlsx-HET_All-Endoderm_genes
Caption: to identify seven distinct cell populations across all three germ layers (Figure 1E and **Supplementary file 3**)  Top 100 Louvain cluster defining genes for each dataset

Genes (94): MT-CO1, ANKRD1, MYH6, MYL9, BZW2, HSPB1, COL2A1, SORBS2, PFKP, PKP2, CHCHD10, MYL7, ACTN2, ATP5MC3, MT-ND3, COXFA4, SELENOW, TRIM55, DGKI, ATP5PF, TNNT2, JUN, EGR1, MAP3K20, FILIP1, COX6A2, SPTBN1, MYL4, PDK1, EMC10, NREP, HSPB7, ATP5F1B, MEF2C, MYL6, SLC8A1, MT-CO3, MYL3, MYOM1, MT-ND4, FBN2, ACTA2, ACTC1, LAPTM4B, HAS2, PLN, VCAN, MGST3, SMPX, NEXN, TTN, LBH, TPM1, LDB3, COX5A, COX6B1, FOS, ENO3, COX7B, RHOBTB3, TRDN, MYOCD, HACD1, CMYA5, LMO4, MEF2A, PCDH7, ALPK2, MDH1, LTBP1, MT-ATP6, NES, SLC25A4, TNNI1, BTG1, TNNC1, DOK4, PPIC, MT-ND5, PPP1R12B, NEBL, NKX2-5, TSC22D1, COX5B, TMEM14B, PALLD, SVIL, CCDC141, ATP5F1E, RYR2, CCDC80, PDLIM5, NID2, IRX3
Column: elife-86206-supp3.xlsx-HET_All-Cardiomyoctes_genes
Caption: to identify seven distinct cell populations across all three germ layers (Figure 1E and **Supplementary file 3**)  Top 100 Louvain cluster defining genes for each dataset

Genes (100): COL11A1, PCLAF, ACTB, NUSAP1, MAP2, TUBA1A, AKAP12, HMGB3, H2AZ1, SDC2, FGFBP3, HMGB2, PRTG, ABRACL, RPL22, RPS12, NASP, FGFR1, SET, GJA1, PEG10, EFNB2, RPS23, KNOP1, CRABP1, RPL12, HELLS, PSIP1, CKS1B, CCND2, SNRPF, FZD3, RPS25, YBX1, TMSB15A, RPS27, DPYSL2, PRKDC, HMGA1, RPS24, CRABP2, NUCKS1, TMSB4X, RPS15, IGFBP2, CENPF, NPM1, TUBA1B, RPLP0, WLS, SFRP2, ACTG1, RPS2, RPSA, COTL1, SOX11, PTN, TLE4, CENPH, TKT, HMGB1, RPL19, SFRP1, SNRPD1, EEF1A1, RPS19, HMGN2, RANBP1, SUPT16H, SIX3, RPL21, SOX2, CNN3, RPLP1, RPS13, RPS6, CENPW, DEK, RPS5, PTTG1, PTPRZ1, CNTNAP2, BCAT1, PABPC1, TUBB, SINHCAF, LIN28A, PTMA, RPS15A, RPS16, CPE, PSAT1, HNRNPA1, ARL4C, MEST, RPS9, MAP1B, RPL18A, TOP2A, RPL6
Column: elife-86206-supp3.xlsx-HET_All-Neuronal_genes
Caption: to identify seven distinct cell populations across all three germ layers (Figure 1E and **Supplementary file 3**)  Top 100 Louvain cluster defining genes for each dataset

Paper: PMC10156167 (part 1 of 2)
